Source: Rummagene, which extracts columns of genes from supplementary tables. Genes are given as human symbols even where the study used another organism, and not in the table's order.

Genes (6): FGF1, FGF2, FGFR1, P2RY1, P2RY2, P2RY4
Column: JNC-156-182.nxml--Gene
Caption: an Eppendorf® Mastercycler® Nexus Thermal Cycler (Merck KGaA, Darmstadt, Germany) in a mixture of **1**  Set of primers used for RT‐PCRP2Y1P2Y2P2Y4FGF1FGF2FGFR1Cx43β‐actin

Paper: PMC7894481
